Gene lists read by software from the paper's tables and supplementary files (Rummagene). Names were converted to human gene symbols, whatever the organism studied; row order is not kept.

Genes (330): ABCA8, ABCA9, ABLIM3, ACAN, ACKR3, ACKR4, ACSL5, ADAMTS4, ADCY4, ADGRD1, ADGRF5, ADGRG6, ADGRL4, ADM, ADORA1, ADRA2C, AFF2, AKAP19, ANGPTL1, ANGPTL4, ANGPTL7, ANKRD1, ANKRD37, AOX1, AQP1, ARC, ARHGAP24, ATF5, ATP2A3, B3GALT2, BAMBI, BDNF, BHLHE40, BMP6, BST1, BTG2, C11orf96, C12orf75, C1orf53, C3, C5AR2, CACNA1H, CASP10, CAVIN2, CCDC136, CCDC3, CD14, CD36, CDC42EP2, CDH10, CDH4, CEBPA, CEND1, CFD, CHMP1B, CLCF1, CLEC3B, CNKSR2, COBLL1, COL12A1, COL3A1, COL4A1, COL4A4, COL4A5, COL5A3, COL8A1, COMP, COXFA4L2, CRLF1, CRYAB, CSRNP1, CTSC, CXCL1, CXCL8, CYGB, CYP19A1, CYP26B1, DAB1, DEPTOR, DISP2, DKK1, DLX3, DMD, DMKN, DUSP2, EBF2, EFNB2, EGFLAM, EGR3, ELAPOR2, ELN, EMILIN2, EMP1, EMX2, EPHA3, EPHA5, ERBB3, F3, FAM131B, FAM167A, FAM43A, FBLN2, FBN1, FBN2, FGF9, FGL2, FHDC1, FMN2, FNIP2, FRMPD4, FRY, FZD4, FZD8, GALNT13, GATA2, GATA6, GCH1, GEM, GPAT3, GPRC5A, GUCY1A2, HAS1, HES1, HES4, HES5, HEY1, HEYL, HOXA1, HOXA10, HOXA11, HOXA5, HOXA7, HOXA9, HOXC10, HOXC11, HOXC4, HOXC6, HOXC8, HOXC9, HOXD8, HOXD9, HSPB6, HSPB7, HSPB8, HYAL1, ID1, ID3, IER3, IFI27, IGF2BP1, IGFBP3, IGFBP7, IL11, IL13RA2, IL1B, IL20RB, IL6, INKA2, IRF2BPL, ITGA1, ITGA4, ITGA9, JUNB, KCND2, KCNH1, KCNJ15, KCTD16, KLF10, KLHL29, KRT14, KRT18, KRT8, LAMA2, LBH, LDLRAD4, LGR5, LHX9, LIMCH1, LIPC, LMX1B, LOC102724428, LOX, LOXL2, LPXN, LRRC15, MALL, MAMDC2, MAP3K8, MASP1, MEDAG, MEIS2, MFAP3L, MIDN, MME, MYH1, MYH2, MYOZ2, NAMPT, NCALD, NCKAP5, NEK7, NLGN1, NMNAT2, NPR1, NR4A1, NR4A2, NR4A3, NREP, NRK, NRN1, NRXN3, NTN4, NUAK1, OAF, OLFM2, OPCML, PADI2, PAPPA2, PAPSS2, PCDH7, PCDH9, PCOLCE2, PCSK1, PCSK9, PDE10A, PDE1A, PDE4B, PDE4D, PER1, PFKFB3, PKDCC, PKP3, PLA2G2A, PLA2G4C, PLEKHA6, PODXL, POSTN, PPP1R14C, PRMT2IP, PROCR, PRR15, PSTPIP1, PTGIR, PTGS2, PTPRH, PTX3, PXDC1, RAB3A, RABGAP1, RASD1, RBP4, RCAN1, RDH10, RELT, RERG, RGS16, RIMS1, RIPK3, RIPK4, RIPOR2, ROBO2, RRAD, SAMD12, SBSPON, SCN3A, SCN9A, SCUBE3, SEMA3C, SEMA3D, SERPINB2, SERPINE1, SERPINE2, SGCA, SGIP1, SHROOM3, SKAP2, SLC16A9, SLC39A8, SLC7A14, SLITRK4, SMAD7, SMIM43, SNAI1, SNCG, SNX25, SORBS2, SORCS2, SPRY4, SPTBN5, SSTR1, STC1, STK32B, STMN2, SYNDIG1, SYNPO2, SYPL2, TBX18, TEK, TENM2, TGFBI, THAP2, THBD, THSD7B, TINAGL1, TIPARP, TIPE3, TMEM233, TMEM59L, TMTC2, TNC, TNFAIP2, TNFAIP6, TNFAIP8, TNFRSF11B, TNFSF9, TNNT3, TNXB, TRH, TRPC4, TSHZ2, TSKS, TWIST2, TYW1B, ULBP1, UNC13A, USP2, VEPH1, WNK4, ZC3H12A, ZNF331
Column: Table_3.XLSX-Up_in_T_Down_in_Md-Unnamed_0

Genes (329): ABCA8, ABCA9, ABLIM3, ACAN, ACKR3, ACKR4, ACSL5, ADAMTS4, ADCY4, ADGRD1, ADGRF5, ADGRG6, ADGRL4, ADM, ADORA1, ADRA2C, AFF2, AKAP19, ANGPTL1, ANGPTL4, ANGPTL7, ANKRD1, ANKRD37, AOX1, AQP1, ARC, ARHGAP24, ATF5, ATP2A3, B3GALT2, BAMBI, BDNF, BHLHE40, BMP6, BST1, BTG2, C11orf96, C12orf75, C1orf53, C3, C5AR2, CACNA1H, CASP10, CAVIN2, CCDC136, CCDC3, CD14, CD36, CDC42EP2, CDH10, CDH4, CEBPA, CEND1, CFD, CHMP1B, CLCF1, CLEC3B, CNKSR2, COBLL1, COL12A1, COL3A1, COL4A1, COL4A4, COL4A5, COL5A3, COL8A1, COMP, COXFA4L2, CRLF1, CRYAB, CSRNP1, CTSC, CXCL1, CXCL8, CYGB, CYP19A1, CYP26B1, DAB1, DEPTOR, DISP2, DKK1, DLX3, DMD, DMKN, DUSP2, EBF2, EFNB2, EGFLAM, EGR3, ELAPOR2, ELN, EMILIN2, EMP1, EMX2, EPHA3, EPHA5, ERBB3, F3, FAM131B, FAM167A, FAM43A, FBLN2, FBN1, FBN2, FGF9, FGL2, FHDC1, FMN2, FNIP2, FRMPD4, FRY, FZD4, FZD8, GALNT13, GATA2, GATA6, GCH1, GEM, GPAT3, GPRC5A, GUCY1A2, HAS1, HES1, HES4, HES5, HEY1, HEYL, HOXA1, HOXA10, HOXA11, HOXA5, HOXA7, HOXA9, HOXC10, HOXC11, HOXC4, HOXC6, HOXC8, HOXC9, HOXD8, HOXD9, HSPB6, HSPB7, HSPB8, HYAL1, ID1, ID3, IER3, IFI27, IGF2BP1, IGFBP3, IGFBP7, IL11, IL13RA2, IL1B, IL20RB, IL6, INKA2, IRF2BPL, ITGA1, ITGA4, ITGA9, JUNB, KCND2, KCNH1, KCNJ15, KCTD16, KLF10, KLHL29, KRT14, KRT18, KRT8, LAMA2, LBH, LDLRAD4, LGR5, LHX9, LIMCH1, LIPC, LMX1B, LOX, LOXL2, LPXN, LRRC15, MALL, MAMDC2, MAP3K8, MASP1, MEDAG, MEIS2, MFAP3L, MIDN, MME, MYH1, MYH2, MYOZ2, NAMPT, NCALD, NCKAP5, NEK7, NLGN1, NMNAT2, NPR1, NR4A1, NR4A2, NR4A3, NREP, NRK, NRN1, NRXN3, NTN4, NUAK1, OAF, OLFM2, OPCML, PADI2, PAPPA2, PAPSS2, PCDH7, PCDH9, PCOLCE2, PCSK1, PCSK9, PDE10A, PDE1A, PDE4B, PDE4D, PER1, PFKFB3, PKDCC, PKP3, PLA2G2A, PLA2G4C, PLEKHA6, PODXL, POSTN, PPP1R14C, PRMT2IP, PROCR, PRR15, PSTPIP1, PTGIR, PTGS2, PTPRH, PTX3, PXDC1, RAB3A, RABGAP1, RASD1, RBP4, RCAN1, RDH10, RELT, RERG, RGS16, RIMS1, RIPK3, RIPK4, RIPOR2, ROBO2, RRAD, SAMD12, SBSPON, SCN3A, SCN9A, SCUBE3, SEMA3C, SEMA3D, SERPINB2, SERPINE1, SERPINE2, SGCA, SGIP1, SHROOM3, SKAP2, SLC16A9, SLC39A8, SLC7A14, SLITRK4, SMAD7, SMIM43, SNAI1, SNCG, SNX25, SORBS2, SORCS2, SPRY4, SPTBN5, SSTR1, STC1, STK32B, STMN2, SYNDIG1, SYNPO2, SYPL2, TBX18, TEK, TENM2, TGFBI, THAP2, THBD, THSD7B, TINAGL1, TIPARP, TIPE3, TMEM233, TMEM59L, TMTC2, TNC, TNFAIP2, TNFAIP6, TNFAIP8, TNFRSF11B, TNFSF9, TNNT3, TNXB, TRH, TRPC4, TSHZ2, TSKS, TWIST2, TYW1B, ULBP1, UNC13A, USP2, VEPH1, WNK4, ZC3H12A, ZNF331
Column: Table_3.XLSX-Up_in_T_Down_in_Md-Unnamed_1

Genes (10): ACAN, ALPL, BGLAP, COL10A1, GAPDH, KDR, PPARG, RUNX2, SOX9, SPP1
Column: Table_1.DOCX-0-Gene
Caption: dehydrogenase (GAPDH) as a housekeeping gene. The respective primer sequences are listed in the **Supplementary Table S1**  Primer sequences used for RT-qPCR  Click here for additional data file

Genes (715): A2M, ABCA3, ABCA7, ABLIM1, ACACB, ACKR2, ACKR3, ACKR4, ACP6, ACTA2, ADA2, ADAMTS15, ADAMTS3, ADAMTS4, ADAMTSL3, ADCY2, ADCY4, ADGRG2, ADGRG6, ADGRL4, ADH1B, ADTRP, AFF2, AHRR, AKAP12, AKAP19, AKAP6, AKR1B10, ALDH1A1, AMIGO1, AMOT, ANGPTL4, ANK1, ANKRD29, ANOS1, ANPEP, ANXA3, AP1S3, APBA2, APOL4, AQP11, AR, ARHGAP24, ARHGEF25, ARHGEF28, ARHGEF37, ARRDC4, ATF3, ATF7IP2, ATP1B1, BAALC, BARX1, BCAM, BDKRB1, BDNF, BEAN1, BFSP1, BHMT2, BMP2, BMP4, BMP6, BMPER, BNC1, BRINP1, C10orf105, C11orf87, C17orf107, C17orf67, C1QTNF7, C1orf167, C1orf54, C2, C3, C4B, C5AR2, C8orf34, CA11, CACNA2D3, CADM1, CADM4, CAMK2N1, CAPS2, CASP1, CASP10, CCDC136, CCDC3, CCN5, CD200, CD36, CD40, CD82, CDH1, CDH10, CDH4, CDH6, CDIN1, CDKN1C, CDO1, CELSR2, CES1, CFAP251, CFHR1, CH25H, CHDH, CHODL, CHRD, CHRDL1, CLDN1, CLGN, CLIC5, CLSTN2, CMIP, CMKLR1, CMYA5, CNIH3, CNKSR2, COL10A1, COL11A2, COL12A1, COL13A1, COL15A1, COL21A1, COL4A4, COL5A3, COL6A3, COL6A6, COL8A1, COL9A2, COMP, CPA4, CPNE8, CPXM2, CREB5, CRISPLD1, CRYBG1, CSMD2, CTSC, CTSH, CTXN1, CXCL1, CXCL16, CXCL3, CXCL8, CYP46A1, CYS1, DAB1, DAPK1, DAPK2, DBNDD1, DDIT4L, DIO2, DIRAS3, DKK1, DMGDH, DMKN, DMTN, DNAJC6, DNALI1, DNM1, DOCK3, DOK6, DPP4, DTNA, DYNC1I1, ECHDC3, ECM2, EDA, EDN1, EDNRA, EFNB2, EGFL6, EHD4, ELAPOR2, ELFN1, ELN, ELOVL2, EMB, EMILIN2, EPB41, EPHA4, EPHA5, EPHB2, EPHB6, EPHX1, ERFE, ERG, ERRFI1, ETNK2, ETS1, ETV1, ETV7, EVI2B, EYA1, EYA2, EYA4, F10, F2RL1, F2RL2, FAM107A, FAM107B, FAM124A, FAM167A, FAM43A, FANCE, FAXDC2, FBXL2, FBXO27, FBXO32, FBXO41, FGD5, FGF9, FHOD3, FIGN, FLT1, FMN1, FNDC1, FOS, FRAS1, FRMD5, FRRS1L, FZD5, GABRB3, GALNT12, GALNT13, GALNT5, GAP43, GAREM1, GAS6, GATA6, GBP2, GCH1, GCNT4, GDF10, GGT5, GKAP1, GLI1, GLYATL2, GNA14, GNAL, GNG2, GOLGA8A, GPC3, GPR68, GPR85, GPRASP1, GPRC5B, GPRC5C, GPX3, GREB1L, GRID1, GRIK2, GRIP2, GSN, GXYLT2, GYG2, HAAO, HAPLN1, HAS1, HCN1, HEPH, HERC6, HES5, HHIP, HLA-DMA, HOXA1, HOXA10, HOXA11, HOXA5, HOXA7, HOXA9, HOXB2, HOXC10, HOXC11, HOXC4, HOXC6, HOXC8, HOXC9, HOXD9, HSD11B1, HSD17B14, HSPA2, HSPB6, HSPB7, ID4, IGDCC4, IGF1, IGF2, IGFBP2, IGFBP3, IL11, IL13RA2, IL15, IL16, IL1A, IL1B, IL6, INKA2, INMT, IRF6, ISM1, ITGA10, ITGA4, ITGA6, ITGA7, ITGA9, ITGB4, ITGB7, ITPR1, JAM2, JUN, JUP, KALRN, KBTBD11, KBTBD8, KCNB1, KCND2, KCNIP3, KCNJ15, KCNK2, KCNQ5, KCTD16, KIAA1549L, KIAA1755, KLF15, KLHDC7B, KLHL13, KLHL29, KRT14, KRT34, KY, LAMA3, LAMB3, LAYN, LDB2, LEPR, LHX8, LHX9, LIF, LIN7A, LIPG, LITAF, LMOD1, LMX1B, LOX, LOXL2, LPXN, LRRC15, LRRC73, LRRK2, LSAMP, LTBP1, LTBP4, LXN, LYN, LYNX1, LYPD1, LZTS1, MAB21L1, MAB21L2, MAFB, MALL, MAN1C1, MANEAL, MAP1LC3C, MAP3K5, MAP6, MARCHF9, MARK1, MAST4, MATCAP2, MB21D2, MCF2L, MEDAG, MEIS2, MGP, MGST1, MME, MOXD1, MSX2, MX1, MYH1, MYH11, MYH15, MYH2, MYLK, MYO15B, MYORG, MYOZ2, NALF1, NBEA, NCALD, NCF2, NCKAP5, NDNF, NDRG4, NEDD4L, NEIL1, NEK10, NEK7, NES, NEURL1B, NHSL2, NINJ2, NLGN3, NME5, NOG, NOVA1, NPR3, NR2F1, NR3C2, NR4A2, NREP, NRIP3, NRK, NRN1, NRP2, NRXN2, NTN4, NTNG2, NTRK2, NUDT13, NUDT14, NXN, OAS1, OAS2, OBSCN, OCLN, OLFM2, OLFML2A, OMD, OPCML, OSBP2, OSR1, OSR2, P2RX6, P3H2, PACSIN3, PALM, PALMD, PAPLN, PAPPA2, PAQR5, PAX1, PAX9, PCBP3, PCDH9, PCDHB2, PCDHB5, PCOLCE2, PCSK1, PCSK5, PCSK9, PDE1A, PDE5A, PDGFC, PDK3, PDPN, PEAR1, PEG3, PELI2, PENK, PGF, PHKA1, PHKG1, PHLPP1, PHOSPHO2, PIANP, PIEZO2, PIK3C2B, PIM2, PITX1, PLA2G2A, PLA2G4A, PLAAT3, PLCB4, PLEKHG1, PLEKHH2, PLTP, PLXNC1, PM20D2, PNMA8B, PODN, PODXL, POSTN, POU3F3, PPARGC1A, PPL, PPM1H, PPP1R12B, PPP1R14C, PRDM1, PRDM6, PREX1, PRICKLE1, PRKAA2, PRKAR2B, PRKN, PRR15, PRR5L, PRRT2, PRRX1, PRSS35, PRTG, PSG1, PSG4, PTGDS, PTGES, PTGIR, PTGS2, PTPRD, PTX3, PYGM, QPCT, RAB11FIP1, RAB36, RABGAP1, RAC2, RAI2, RAMP1, RARRES1, RARRES2, RASGRP3, RASL11A, RASSF4, RBPMS2, RCOR2, RELN, RERG, RETREG1, RGS11, RGS16, RGS5, RHBDF2, RHOBTB3, RIMS3, RIPK3, RIPK4, RIPOR2, RIPOR3, RNF144A, RNF144B, RNF208, RNF227, ROBO4, RPL9, RSPO2, RTKN2, RTN1, RXFP1, S1PR1, SACK1H, SALL2, SAMD12, SAMD14, SATB1, SCG2, SCN3A, SCUBE3, SEL1L3, SELENBP1, SELENOP, SEMA3A, SEMA3B, SEMA3C, SEMA3D, SEMA3F, SEMA6D, SERPINB2, SERPINE2, SERPINF1, SERPING1, SESN3, SETBP1, SFRP1, SFRP2, SFRP4, SH3TC2, SHC3, SHF, SIM2, SIX1, SIX2, SKAP2, SLC12A7, SLC16A4, SLC16A9, SLC1A3, SLC1A7, SLC22A3, SLC25A29, SLC2A12, SLC37A1, SLC38A4, SLC44A3, SLC45A1, SLC4A4, SLC4A7, SLC6A15, SLC6A17, SLC7A14, SLC7A2, SMIM43, SNAI1, SORBS2, SORT1, SPATA13, SPIRE2, SPMIP4, SPOCD1, SPRY1, SPTBN4, SPTBN5, SPTLC3, SSTR1, ST6GAL1, STARD5, STAT4, STEAP1B, STEAP4, STK26, STK32B, STK33, STMN2, STON1, STON2, SULT1A1, SUSD2, SYNE2, SYNGR2, SYNM, SYPL2, SYT14, TBX15, TCF7, TDRP, TEK, TENM3, TENT5B, TGFBI, TGM1, THSD4, THSD7B, TIAM1, TIPE3, TLCD4, TLL2, TLR1, TLR4, TMEM100, TMEM130, TMEM132B, TMEM150C, TMEM229B, TMEM233, TMEM255B, TMEM26, TMEM86A, TMEM97, TMTC1, TMTC2, TNC, TNFAIP6, TNFAIP8, TNFRSF11B, TNFRSF19, TNFSF13B, TNNT2, TNS3, TOM1L1, TP53I11, TRABD2B, TRH, TRHDE, TRIM7, TRMT9B, TRPC4, TRPC6, TSHZ2, TSPAN12, TSPAN18, TSPAN2, TTYH2, TWIST2, TXLNB, TXNIP, ULBP1, ULBP2, ULBP3, UNC13A, USP18, VCAM1, VEPH1, VIT, VTN, VWA1, VXN, WNK4, XKR6, YPEL1, ZC3H12A, ZDHHC15, ZFHX2, ZFP14, ZNF215, ZNF391, ZNF396, ZNF423, ZNF521, ZNF555, ZNF610, ZNF660, ZNF737, ZNF793, ZNF853, ZSCAN31
Column: Table_2.XLSX-ALL_differentially_exp_genes-Unnamed_0
Caption: with 361 genes down- and 480 genes up-regulated in mandibular hPDCs (Figure 5C and **Supplementary Tables S2**)  List of up- and downregulated genes of hPDCs obtained from maxilla compared to tibial hPDCs  Click here for additional data file

Genes (713): A2M, ABCA3, ABCA7, ABLIM1, ACACB, ACKR2, ACKR3, ACKR4, ACP6, ACTA2, ADA2, ADAMTS15, ADAMTS3, ADAMTS4, ADAMTSL3, ADCY2, ADCY4, ADGRG2, ADGRG6, ADGRL4, ADH1B, ADTRP, AFF2, AHRR, AKAP12, AKAP19, AKAP6, AKR1B10, ALDH1A1, AMIGO1, AMOT, ANGPTL4, ANK1, ANKRD29, ANOS1, ANPEP, ANXA3, AP1S3, APBA2, APOL4, AQP11, AR, ARHGAP24, ARHGEF25, ARHGEF28, ARHGEF37, ARRDC4, ATF3, ATF7IP2, ATP1B1, BAALC, BARX1, BCAM, BDKRB1, BDNF, BEAN1, BFSP1, BHMT2, BMP2, BMP4, BMP6, BMPER, BNC1, BRINP1, C10orf105, C11orf87, C17orf107, C17orf67, C1QTNF7, C1orf167, C1orf54, C2, C3, C4B, C5AR2, C8orf34, CA11, CACNA2D3, CADM1, CADM4, CAMK2N1, CAPS2, CASP1, CASP10, CCDC136, CCDC3, CCN5, CD200, CD36, CD40, CD82, CDH1, CDH10, CDH4, CDH6, CDIN1, CDKN1C, CDO1, CELSR2, CES1, CFAP251, CFHR1, CH25H, CHDH, CHODL, CHRD, CHRDL1, CLDN1, CLGN, CLIC5, CLSTN2, CMIP, CMKLR1, CMYA5, CNIH3, CNKSR2, COL10A1, COL11A2, COL12A1, COL13A1, COL15A1, COL21A1, COL4A4, COL5A3, COL6A3, COL6A6, COL8A1, COL9A2, COMP, CPA4, CPNE8, CPXM2, CREB5, CRISPLD1, CSMD2, CTSC, CTSH, CTXN1, CXCL1, CXCL16, CXCL3, CXCL8, CYP46A1, CYS1, DAB1, DAPK1, DAPK2, DBNDD1, DDIT4L, DIO2, DIRAS3, DKK1, DMGDH, DMKN, DMTN, DNAJC6, DNALI1, DNM1, DOCK3, DOK6, DPP4, DTNA, DYNC1I1, ECHDC3, ECM2, EDA, EDN1, EDNRA, EFNB2, EGFL6, EHD4, ELAPOR2, ELFN1, ELN, ELOVL2, EMB, EMILIN2, EPB41, EPHA4, EPHA5, EPHB2, EPHB6, EPHX1, ERFE, ERG, ERRFI1, ETNK2, ETS1, ETV1, ETV7, EVI2B, EYA1, EYA2, EYA4, F10, F2RL1, F2RL2, FAM107A, FAM107B, FAM124A, FAM167A, FAM43A, FANCE, FAXDC2, FBXL2, FBXO27, FBXO32, FBXO41, FGD5, FGF9, FHOD3, FIGN, FLT1, FMN1, FNDC1, FOS, FRAS1, FRMD5, FRRS1L, FZD5, GABRB3, GALNT12, GALNT13, GALNT5, GAP43, GAREM1, GAS6, GATA6, GBP2, GCH1, GCNT4, GDF10, GGT5, GKAP1, GLI1, GLYATL2, GNA14, GNAL, GNG2, GOLGA8A, GPC3, GPR68, GPR85, GPRASP1, GPRC5B, GPRC5C, GPX3, GREB1L, GRID1, GRIK2, GRIP2, GSN, GXYLT2, GYG2, HAAO, HAPLN1, HAS1, HCN1, HEPH, HERC6, HES5, HHIP, HLA-DMA, HOXA1, HOXA10, HOXA11, HOXA5, HOXA7, HOXA9, HOXB2, HOXC10, HOXC11, HOXC4, HOXC6, HOXC8, HOXC9, HOXD9, HSD11B1, HSD17B14, HSPA2, HSPB6, HSPB7, ID4, IGDCC4, IGF1, IGF2, IGFBP2, IGFBP3, IL11, IL13RA2, IL15, IL16, IL1A, IL1B, IL6, INKA2, INMT, IRF6, ISM1, ITGA10, ITGA4, ITGA6, ITGA7, ITGA9, ITGB4, ITGB7, ITPR1, JAM2, JUN, JUP, KALRN, KBTBD11, KBTBD8, KCNB1, KCND2, KCNIP3, KCNJ15, KCNK2, KCNQ5, KCTD16, KIAA1549L, KIAA1755, KLF15, KLHDC7B, KLHL13, KLHL23, KLHL29, KRT14, KRT34, KY, LAMA3, LAMB3, LAYN, LDB2, LEPR, LHX8, LHX9, LIF, LIN7A, LIPG, LITAF, LMOD1, LMX1B, LOX, LOXL2, LPXN, LRRC15, LRRC73, LRRK2, LSAMP, LTBP1, LTBP4, LXN, LYN, LYNX1, LYPD1, LZTS1, MAB21L1, MAB21L2, MAFB, MALL, MAN1C1, MANEAL, MAP1LC3C, MAP3K5, MAP6, MARK1, MAST4, MATCAP2, MB21D2, MCF2L, MEDAG, MEIS2, MGP, MGST1, MME, MOXD1, MSX2, MX1, MYH1, MYH11, MYH15, MYH2, MYLK, MYO15B, MYORG, MYOZ2, NALF1, NBEA, NCALD, NCF2, NCKAP5, NDNF, NDRG4, NEDD4L, NEIL1, NEK10, NEK7, NES, NEURL1B, NHSL2, NINJ2, NLGN3, NME5, NOG, NOVA1, NPR3, NR2F1, NR3C2, NR4A2, NREP, NRIP3, NRK, NRN1, NRP2, NRXN2, NTN4, NTNG2, NTRK2, NUDT13, NUDT14, NXN, OAS1, OAS2, OBSCN, OCLN, OLFM2, OLFML2A, OMD, OPCML, OSBP2, OSR1, OSR2, P2RX6, P3H2, PACSIN3, PALM, PALMD, PAPLN, PAPPA2, PAQR5, PAX1, PAX9, PCBP3, PCDH9, PCDHB2, PCDHB5, PCOLCE2, PCSK1, PCSK5, PCSK9, PDE1A, PDE5A, PDGFC, PDK3, PDPN, PEAR1, PEG3, PELI2, PENK, PGF, PHKA1, PHKG1, PHLPP1, PHOSPHO2, PIANP, PIEZO2, PIK3C2B, PIM2, PITX1, PLA2G2A, PLA2G4A, PLAAT3, PLCB4, PLEKHG1, PLEKHH2, PLTP, PLXNC1, PM20D2, PNMA8B, PODN, PODXL, POSTN, POU3F3, PPARGC1A, PPL, PPM1H, PPP1R12B, PPP1R14C, PRDM1, PRDM6, PREX1, PRICKLE1, PRKAA2, PRKAR2B, PRKN, PRR15, PRR5L, PRRT2, PRRX1, PRSS35, PRTG, PSG1, PSG4, PTGDS, PTGES, PTGIR, PTGS2, PTPRD, PTX3, PYGM, QPCT, RAB11FIP1, RAB36, RABGAP1, RAC2, RAI2, RAMP1, RARRES1, RARRES2, RASGRP3, RASL11A, RASSF4, RBPMS2, RCOR2, RELN, RERG, RETREG1, RGS11, RGS16, RGS5, RHBDF2, RHOBTB3, RIMS3, RIPK3, RIPK4, RIPOR2, RIPOR3, RNF144A, RNF144B, RNF208, ROBO4, RPL9, RSPO2, RTKN2, RTN1, RXFP1, S1PR1, SACK1H, SALL2, SAMD12, SAMD14, SATB1, SCG2, SCN3A, SCUBE3, SEL1L3, SELENBP1, SELENOP, SEMA3A, SEMA3B, SEMA3C, SEMA3D, SEMA3F, SEMA6D, SERPINB2, SERPINE2, SERPINF1, SERPING1, SESN3, SETBP1, SFRP1, SFRP2, SFRP4, SH3TC2, SHC3, SHF, SIM2, SIX1, SIX2, SKAP2, SLC12A7, SLC16A4, SLC16A9, SLC1A3, SLC1A7, SLC22A3, SLC25A29, SLC2A12, SLC37A1, SLC38A4, SLC44A3, SLC45A1, SLC4A4, SLC4A7, SLC6A15, SLC6A17, SLC7A14, SLC7A2, SMIM43, SNAI1, SORBS2, SORT1, SPATA13, SPIRE2, SPMIP4, SPOCD1, SPRY1, SPTBN4, SPTBN5, SPTLC3, SSTR1, ST6GAL1, STARD5, STAT4, STEAP1B, STEAP4, STK26, STK32B, STK33, STMN2, STON1, STON2, SULT1A1, SUSD2, SYNE2, SYNGR2, SYNM, SYPL2, SYT14, TBX15, TCF7, TDRP, TEK, TENM3, TENT5B, TGFBI, TGM1, THSD4, THSD7B, TIAM1, TIPE3, TLCD4, TLL2, TLR1, TLR4, TMEM100, TMEM130, TMEM132B, TMEM150C, TMEM229B, TMEM233, TMEM255B, TMEM26, TMEM86A, TMEM97, TMTC1, TMTC2, TNC, TNFAIP6, TNFAIP8, TNFRSF11B, TNFRSF19, TNFSF13B, TNNT2, TNS3, TOM1L1, TP53I11, TRABD2B, TRH, TRHDE, TRIM7, TRMT9B, TRPC4, TRPC6, TSHZ2, TSPAN12, TSPAN18, TSPAN2, TTYH2, TWIST2, TXLNB, TXNIP, ULBP1, ULBP2, ULBP3, UNC13A, USP18, VCAM1, VEPH1, VIT, VTN, VWA1, VXN, WNK4, XKR6, YPEL1, ZC3H12A, ZDHHC15, ZFHX2, ZFP14, ZNF215, ZNF391, ZNF396, ZNF423, ZNF521, ZNF555, ZNF610, ZNF660, ZNF737, ZNF793, ZNF853, ZSCAN31
Column: Table_2.XLSX-ALL_differentially_exp_genes-Unnamed_1

Genes (452): A2M, ABCA3, ABCA7, ABLIM1, ACACB, ACKR2, ACP6, ACTA2, ADA2, ADAMTS15, ADAMTS3, ADAMTSL3, ADCY2, ADGRG2, ADH1B, AKAP12, AKR1B10, ALDH1A1, AMIGO1, AMOT, ANK1, ANKRD29, ANOS1, ANXA3, AP1S3, APBA2, APOL4, AQP11, AR, ARHGEF25, ARHGEF28, ARHGEF37, ARRDC4, ATF3, ATF7IP2, ATP1B1, BARX1, BCAM, BEAN1, BFSP1, BHMT2, BMP2, BMP4, BRINP1, C10orf105, C17orf67, C1QTNF7, C1orf167, C1orf54, C2, C3, C4B, C8orf34, CA11, CACNA2D3, CADM4, CAMK2N1, CAPS2, CASP1, CD200, CD40, CD82, CDH1, CDH6, CDKN1C, CDO1, CELSR2, CES1, CHDH, CHODL, CHRD, CHRDL1, CLDN1, CLGN, CLIC5, CLSTN2, CMYA5, CNIH3, COL10A1, COL11A2, COL15A1, COL21A1, COL4A4, COL9A2, CPA4, CPXM2, CTSH, CTXN1, CXCL16, CYP46A1, CYS1, DAPK1, DAPK2, DBNDD1, DDIT4L, DIO2, DIRAS3, DMGDH, DMTN, DNAJC6, DNALI1, DOCK3, DOK6, DTNA, ECHDC3, ECM2, EDA, EDN1, EDNRA, EGFL6, ELOVL2, EMB, EPB41, EPHB2, EPHB6, EPHX1, ERFE, ERRFI1, ETNK2, ETV1, ETV7, EVI2B, EYA1, EYA2, EYA4, F10, F2RL1, F2RL2, FAM107A, FAM107B, FAM124A, FANCE, FAXDC2, FBXL2, FBXO27, FBXO32, FBXO41, FHOD3, FIGN, FLT1, FMN1, FOS, FRAS1, FRMD5, FRRS1L, FZD5, GABRB3, GALNT12, GAP43, GAREM1, GBP2, GCNT4, GGT5, GKAP1, GNA14, GNAL, GNG2, GOLGA8A, GPC3, GPRASP1, GPRC5B, GPRC5C, GPX3, GREB1L, GRID1, GRIP2, GSN, GXYLT2, GYG2, HAAO, HCN1, HEPH, HERC6, HLA-DMA, HSD11B1, HSD17B14, HSPA2, ID4, IGDCC4, IGF1, IGF2, IGFBP2, IL15, IL16, INMT, IRF6, ISM1, ITGA6, ITGA7, ITGB4, ITGB7, ITPR1, JAM2, JUN, JUP, KALRN, KBTBD11, KCNB1, KCNIP3, KCNQ5, KIAA1755, KLF15, KLHDC7B, KLHL13, LAMA3, LAMB3, LAYN, LDB2, LEPR, LHX8, LIN7A, LITAF, LMOD1, LRRC73, LRRK2, LSAMP, LTBP1, LTBP4, LXN, LYN, LYNX1, LZTS1, MAB21L1, MAB21L2, MAN1C1, MANEAL, MAP1LC3C, MAP3K5, MAP6, MARCHF9, MARK1, MAST4, MATCAP2, MGP, MGST1, MSX2, MX1, MYH11, MYH15, MYLK, MYO15B, MYORG, NBEA, NCF2, NEDD4L, NEIL1, NEK10, NES, NEURL1B, NHSL2, NLGN3, NME5, NPR3, NR2F1, NRXN2, NTNG2, NTRK2, NUDT13, NUDT14, NXN, OAS1, OAS2, OBSCN, OCLN, OLFML2A, OMD, OSR1, OSR2, P2RX6, PACSIN3, PALM, PALMD, PAPLN, PAX1, PAX9, PCBP3, PCDHB2, PCDHB5, PCSK5, PDE5A, PDK3, PEAR1, PEG3, PELI2, PENK, PGF, PHKA1, PHKG1, PHOSPHO2, PIANP, PIEZO2, PIK3C2B, PIM2, PLAAT3, PLCB4, PLTP, PLXNC1, PM20D2, PNMA8B, PODN, POU3F3, PPARGC1A, PPL, PPM1H, PPP1R12B, PRDM6, PRICKLE1, PRKAA2, PRKAR2B, PRKN, PRR5L, PRRT2, PRRX1, PRSS35, PRTG, PSG1, PSG4, PTGDS, PTGES, PYGM, RAB11FIP1, RAB36, RAMP1, RARRES1, RARRES2, RASGRP3, RASL11A, RASSF4, RBPMS2, RELN, RETREG1, RGS11, RGS5, RHOBTB3, RIMS3, RIPOR3, RNF144A, RNF144B, RNF208, RNF227, ROBO4, RSPO2, RTKN2, RTN1, RXFP1, SACK1H, SALL2, SAMD14, SCG2, SELENBP1, SELENOP, SEMA3A, SEMA3B, SEMA3F, SEMA6D, SERPINF1, SERPING1, SESN3, SETBP1, SFRP1, SFRP2, SFRP4, SH3TC2, SHC3, SHF, SIM2, SIX1, SIX2, SLC12A7, SLC16A4, SLC1A7, SLC22A3, SLC25A29, SLC2A12, SLC37A1, SLC44A3, SLC45A1, SLC4A7, SLC7A2, SORT1, SPATA13, SPIRE2, SPMIP4, SPOCD1, SPRY1, SPTBN4, SPTLC3, ST6GAL1, STEAP1B, STK33, STON1, STON2, SULT1A1, SUSD2, SYNE2, SYNGR2, SYNM, SYT14, TDRP, TENT5B, TGM1, THSD4, TLCD4, TLL2, TLR1, TLR4, TMEM100, TMEM130, TMEM132B, TMEM150C, TMEM229B, TMEM26, TMEM86A, TMEM97, TMTC1, TNFRSF19, TNFSF13B, TNNT2, TNS3, TOM1L1, TP53I11, TRABD2B, TRHDE, TRIM7, TRMT9B, TRPC6, TSPAN12, TSPAN18, TSPAN2, TTYH2, TXLNB, TXNIP, USP18, VCAM1, VIT, VTN, VWA1, XKR6, YPEL1, ZDHHC15, ZFHX2, ZFP14, ZNF391, ZNF396, ZNF423, ZNF555, ZNF610, ZNF660, ZNF737, ZNF793, ZNF853, ZSCAN31
Column: Table_2.XLSX-Down_in_T_Up_in_Mx-Unnamed_0

Genes (451): A2M, ABCA3, ABCA7, ABLIM1, ACACB, ACKR2, ACP6, ACTA2, ADA2, ADAMTS15, ADAMTS3, ADAMTSL3, ADCY2, ADGRG2, ADH1B, AKAP12, AKR1B10, ALDH1A1, AMIGO1, AMOT, ANK1, ANKRD29, ANOS1, ANXA3, AP1S3, APBA2, APOL4, AQP11, AR, ARHGEF25, ARHGEF28, ARHGEF37, ARRDC4, ATF3, ATF7IP2, ATP1B1, BARX1, BCAM, BEAN1, BFSP1, BHMT2, BMP2, BMP4, BRINP1, C10orf105, C17orf67, C1QTNF7, C1orf167, C1orf54, C2, C3, C4B, C8orf34, CA11, CACNA2D3, CADM4, CAMK2N1, CAPS2, CASP1, CD200, CD40, CD82, CDH1, CDH6, CDKN1C, CDO1, CELSR2, CES1, CHDH, CHODL, CHRD, CHRDL1, CLDN1, CLGN, CLIC5, CLSTN2, CMYA5, CNIH3, COL10A1, COL11A2, COL15A1, COL21A1, COL4A4, COL9A2, CPA4, CPXM2, CTSH, CTXN1, CXCL16, CYP46A1, CYS1, DAPK1, DAPK2, DBNDD1, DDIT4L, DIO2, DIRAS3, DMGDH, DMTN, DNAJC6, DNALI1, DOCK3, DOK6, DTNA, ECHDC3, ECM2, EDA, EDN1, EDNRA, EGFL6, ELOVL2, EMB, EPB41, EPHB2, EPHB6, EPHX1, ERFE, ERRFI1, ETNK2, ETV1, ETV7, EVI2B, EYA1, EYA2, EYA4, F10, F2RL1, F2RL2, FAM107A, FAM107B, FAM124A, FANCE, FAXDC2, FBXL2, FBXO27, FBXO32, FBXO41, FHOD3, FIGN, FLT1, FMN1, FOS, FRAS1, FRMD5, FRRS1L, FZD5, GABRB3, GALNT12, GAP43, GAREM1, GBP2, GCNT4, GGT5, GKAP1, GNA14, GNAL, GNG2, GOLGA8A, GPC3, GPRASP1, GPRC5B, GPRC5C, GPX3, GREB1L, GRID1, GRIP2, GSN, GXYLT2, GYG2, HAAO, HCN1, HEPH, HERC6, HLA-DMA, HSD11B1, HSD17B14, HSPA2, ID4, IGDCC4, IGF1, IGF2, IGFBP2, IL15, IL16, INMT, IRF6, ISM1, ITGA6, ITGA7, ITGB4, ITGB7, ITPR1, JAM2, JUN, JUP, KALRN, KBTBD11, KCNB1, KCNIP3, KCNQ5, KIAA1755, KLF15, KLHDC7B, KLHL13, KLHL23, LAMA3, LAMB3, LAYN, LDB2, LEPR, LHX8, LIN7A, LITAF, LMOD1, LRRC73, LRRK2, LSAMP, LTBP1, LTBP4, LXN, LYN, LYNX1, LZTS1, MAB21L1, MAB21L2, MAN1C1, MANEAL, MAP1LC3C, MAP3K5, MAP6, MARK1, MAST4, MATCAP2, MGP, MGST1, MSX2, MX1, MYH11, MYH15, MYLK, MYO15B, MYORG, NBEA, NCF2, NEDD4L, NEIL1, NEK10, NES, NEURL1B, NHSL2, NLGN3, NME5, NPR3, NR2F1, NRXN2, NTNG2, NTRK2, NUDT13, NUDT14, NXN, OAS1, OAS2, OBSCN, OCLN, OLFML2A, OMD, OSR1, OSR2, P2RX6, PACSIN3, PALM, PALMD, PAPLN, PAX1, PAX9, PCBP3, PCDHB2, PCDHB5, PCSK5, PDE5A, PDK3, PEAR1, PEG3, PELI2, PENK, PGF, PHKA1, PHKG1, PHOSPHO2, PIANP, PIEZO2, PIK3C2B, PIM2, PLAAT3, PLCB4, PLTP, PLXNC1, PM20D2, PNMA8B, PODN, POU3F3, PPARGC1A, PPL, PPM1H, PPP1R12B, PRDM6, PRICKLE1, PRKAA2, PRKAR2B, PRKN, PRR5L, PRRT2, PRRX1, PRSS35, PRTG, PSG1, PSG4, PTGDS, PTGES, PYGM, RAB11FIP1, RAB36, RAMP1, RARRES1, RARRES2, RASGRP3, RASL11A, RASSF4, RBPMS2, RELN, RETREG1, RGS11, RGS5, RHOBTB3, RIMS3, RIPOR3, RNF144A, RNF144B, RNF208, ROBO4, RSPO2, RTKN2, RTN1, RXFP1, SACK1H, SALL2, SAMD14, SCG2, SELENBP1, SELENOP, SEMA3A, SEMA3B, SEMA3F, SEMA6D, SERPINF1, SERPING1, SESN3, SETBP1, SFRP1, SFRP2, SFRP4, SH3TC2, SHC3, SHF, SIM2, SIX1, SIX2, SLC12A7, SLC16A4, SLC1A7, SLC22A3, SLC25A29, SLC2A12, SLC37A1, SLC44A3, SLC45A1, SLC4A7, SLC7A2, SORT1, SPATA13, SPIRE2, SPMIP4, SPOCD1, SPRY1, SPTBN4, SPTLC3, ST6GAL1, STEAP1B, STK33, STON1, STON2, SULT1A1, SUSD2, SYNE2, SYNGR2, SYNM, SYT14, TDRP, TENT5B, TGM1, THSD4, TLCD4, TLL2, TLR1, TLR4, TMEM100, TMEM130, TMEM132B, TMEM150C, TMEM229B, TMEM26, TMEM86A, TMEM97, TMTC1, TNFRSF19, TNFSF13B, TNNT2, TNS3, TOM1L1, TP53I11, TRABD2B, TRHDE, TRIM7, TRMT9B, TRPC6, TSPAN12, TSPAN18, TSPAN2, TTYH2, TXLNB, TXNIP, USP18, VCAM1, VIT, VTN, VWA1, XKR6, YPEL1, ZDHHC15, ZFHX2, ZFP14, ZNF391, ZNF396, ZNF423, ZNF555, ZNF610, ZNF660, ZNF737, ZNF793, ZNF853, ZSCAN31
Column: Table_2.XLSX-Down_in_T_Up_in_Mx-Unnamed_1

Genes (263): ACKR3, ACKR4, ADAMTS4, ADCY4, ADGRG6, ADGRL4, ADTRP, AFF2, AHRR, AKAP19, AKAP6, ANGPTL4, ANPEP, ARHGAP24, BAALC, BDKRB1, BDNF, BMP6, BMPER, BNC1, C11orf87, C17orf107, C5AR2, CADM1, CASP10, CCDC136, CCDC3, CCN5, CD36, CDH10, CDH4, CDIN1, CFAP251, CFHR1, CH25H, CMIP, CMKLR1, CNKSR2, COL12A1, COL13A1, COL5A3, COL6A3, COL6A6, COL8A1, COMP, CPNE8, CREB5, CRISPLD1, CRYBG1, CSMD2, CTSC, CXCL1, CXCL3, CXCL8, DAB1, DKK1, DMKN, DNM1, DPP4, DYNC1I1, EFNB2, EHD4, ELAPOR2, ELFN1, ELN, EMILIN2, EPHA4, EPHA5, ERG, ETS1, FAM167A, FAM43A, FGD5, FGF9, FNDC1, GALNT13, GALNT5, GAS6, GATA6, GCH1, GDF10, GLI1, GLYATL2, GPR68, GPR85, GRIK2, HAPLN1, HAS1, HES5, HHIP, HOXA1, HOXA10, HOXA11, HOXA5, HOXA7, HOXA9, HOXB2, HOXC10, HOXC11, HOXC4, HOXC6, HOXC8, HOXC9, HOXD9, HSPB6, HSPB7, IGFBP3, IL11, IL13RA2, IL1A, IL1B, IL6, INKA2, ITGA10, ITGA4, ITGA9, KBTBD8, KCND2, KCNJ15, KCNK2, KCTD16, KIAA1549L, KLHL29, KRT14, KRT34, KY, LHX9, LIF, LIPG, LMX1B, LOX, LOXL2, LPXN, LRRC15, LYPD1, MAFB, MALL, MB21D2, MCF2L, MEDAG, MEIS2, MME, MOXD1, MYH1, MYH2, MYOZ2, NALF1, NCALD, NCKAP5, NDNF, NDRG4, NEK7, NINJ2, NOG, NOVA1, NR3C2, NR4A2, NREP, NRIP3, NRK, NRN1, NRP2, NTN4, OLFM2, OPCML, OSBP2, P3H2, PAPPA2, PAQR5, PCDH9, PCOLCE2, PCSK1, PCSK9, PDE1A, PDGFC, PDPN, PHLPP1, PITX1, PLA2G2A, PLA2G4A, PLEKHG1, PLEKHH2, PODXL, POSTN, PPP1R14C, PRDM1, PREX1, PRR15, PTGIR, PTGS2, PTPRD, PTX3, QPCT, RABGAP1, RAC2, RAI2, RCOR2, RERG, RGS16, RHBDF2, RIPK3, RIPK4, RIPOR2, RPL9, S1PR1, SAMD12, SATB1, SCN3A, SCUBE3, SEL1L3, SEMA3C, SEMA3D, SERPINB2, SERPINE2, SKAP2, SLC16A9, SLC1A3, SLC38A4, SLC4A4, SLC6A15, SLC6A17, SLC7A14, SMIM43, SNAI1, SORBS2, SPTBN5, SSTR1, STARD5, STAT4, STEAP4, STK26, STK32B, STMN2, SYPL2, TBX15, TCF7, TEK, TENM3, TGFBI, THSD7B, TIAM1, TIPE3, TMEM233, TMEM255B, TMTC2, TNC, TNFAIP6, TNFAIP8, TNFRSF11B, TRH, TRPC4, TSHZ2, TWIST2, ULBP1, ULBP2, ULBP3, UNC13A, VEPH1, VXN, WNK4, ZC3H12A, ZNF215, ZNF521
Column: Table_2.XLSX-Up_in_T_Down_in_Mx-Unnamed_0

Genes (262): ACKR3, ACKR4, ADAMTS4, ADCY4, ADGRG6, ADGRL4, ADTRP, AFF2, AHRR, AKAP19, AKAP6, ANGPTL4, ANPEP, ARHGAP24, BAALC, BDKRB1, BDNF, BMP6, BMPER, BNC1, C11orf87, C17orf107, C5AR2, CADM1, CASP10, CCDC136, CCDC3, CCN5, CD36, CDH10, CDH4, CDIN1, CFAP251, CFHR1, CH25H, CMIP, CMKLR1, CNKSR2, COL12A1, COL13A1, COL5A3, COL6A3, COL6A6, COL8A1, COMP, CPNE8, CREB5, CRISPLD1, CSMD2, CTSC, CXCL1, CXCL3, CXCL8, DAB1, DKK1, DMKN, DNM1, DPP4, DYNC1I1, EFNB2, EHD4, ELAPOR2, ELFN1, ELN, EMILIN2, EPHA4, EPHA5, ERG, ETS1, FAM167A, FAM43A, FGD5, FGF9, FNDC1, GALNT13, GALNT5, GAS6, GATA6, GCH1, GDF10, GLI1, GLYATL2, GPR68, GPR85, GRIK2, HAPLN1, HAS1, HES5, HHIP, HOXA1, HOXA10, HOXA11, HOXA5, HOXA7, HOXA9, HOXB2, HOXC10, HOXC11, HOXC4, HOXC6, HOXC8, HOXC9, HOXD9, HSPB6, HSPB7, IGFBP3, IL11, IL13RA2, IL1A, IL1B, IL6, INKA2, ITGA10, ITGA4, ITGA9, KBTBD8, KCND2, KCNJ15, KCNK2, KCTD16, KIAA1549L, KLHL29, KRT14, KRT34, KY, LHX9, LIF, LIPG, LMX1B, LOX, LOXL2, LPXN, LRRC15, LYPD1, MAFB, MALL, MB21D2, MCF2L, MEDAG, MEIS2, MME, MOXD1, MYH1, MYH2, MYOZ2, NALF1, NCALD, NCKAP5, NDNF, NDRG4, NEK7, NINJ2, NOG, NOVA1, NR3C2, NR4A2, NREP, NRIP3, NRK, NRN1, NRP2, NTN4, OLFM2, OPCML, OSBP2, P3H2, PAPPA2, PAQR5, PCDH9, PCOLCE2, PCSK1, PCSK9, PDE1A, PDGFC, PDPN, PHLPP1, PITX1, PLA2G2A, PLA2G4A, PLEKHG1, PLEKHH2, PODXL, POSTN, PPP1R14C, PRDM1, PREX1, PRR15, PTGIR, PTGS2, PTPRD, PTX3, QPCT, RABGAP1, RAC2, RAI2, RCOR2, RERG, RGS16, RHBDF2, RIPK3, RIPK4, RIPOR2, RPL9, S1PR1, SAMD12, SATB1, SCN3A, SCUBE3, SEL1L3, SEMA3C, SEMA3D, SERPINB2, SERPINE2, SKAP2, SLC16A9, SLC1A3, SLC38A4, SLC4A4, SLC6A15, SLC6A17, SLC7A14, SMIM43, SNAI1, SORBS2, SPTBN5, SSTR1, STARD5, STAT4, STEAP4, STK26, STK32B, STMN2, SYPL2, TBX15, TCF7, TEK, TENM3, TGFBI, THSD7B, TIAM1, TIPE3, TMEM233, TMEM255B, TMTC2, TNC, TNFAIP6, TNFAIP8, TNFRSF11B, TRH, TRPC4, TSHZ2, TWIST2, ULBP1, ULBP2, ULBP3, UNC13A, VEPH1, VXN, WNK4, ZC3H12A, ZNF215, ZNF521
Column: Table_2.XLSX-Up_in_T_Down_in_Mx-Unnamed_1

Genes (28): AFF2, BARX1, BDKRB1, COL13A1, DLX1, DLX5, DLX6, DPP4, GPC3, GPRC5C, HCN1, HOMER2, HOXA10, HOXA11, HOXA7, HOXC10, HOXC9, LHX8, LRRC15, PALMD, PAX1, SLC1A7, SMAGP, STAT4, TFAP2C, TMEM150C, TMEM255B, VEGFB
Column: Table_5.DOCX-0-Gene
Caption: by RT-qPCR by taking the top-10 DEGs in the 3 comparisons (Figure 5E and **Supplementary Table S5**)  Primer sequences of selected top-30 genes after RNA-sequencing, used for RT-qPCR  Click here for additional data file

Paper: PMC7723972 (part 2 of 2)
